Paper: PMC9986671 (part 25 of 57)
Source: Rummagene, which extracts columns of genes from supplementary tables. Genes are given as human symbols even where the study used another organism, and not in the table's order.

Column: 41598_2023_30892_MOESM3_ESM.xlsx-GSE36980-Unnamed_151
Caption: infection (Fig. 1a and Supplementary 1). Pathway Analysis of upregulated genes showed AGE-RAGE and p5**3**  Supplementary Information 3
Genes (15): ANKRD39 ATP6V1A EIF2B3 FGF12 NUTF2 ORC5 PLD3 PPP2CA RER1 SDF2 SIPA1L3 SORCS1 TRAPPC3 VDAC1 ZNF391

Column: 41598_2023_30892_MOESM3_ESM.xlsx-GSE36980-Unnamed_152
Caption: infection (Fig. 1a and Supplementary 1). Pathway Analysis of upregulated genes showed AGE-RAGE and p5**3**  Supplementary Information 3
Genes (16): ATP6V1B2 CACYBP DOCK3 H3C10 HYCC2 LDHA NDEL1 ORC4 OSBPL8 PGRMC1 PSMD14 RAB3A TAF5L TMED2 WDR26 ZNF777

Column: 41598_2023_30892_MOESM3_ESM.xlsx-GSE36980-Unnamed_153
Caption: infection (Fig. 1a and Supplementary 1). Pathway Analysis of upregulated genes showed AGE-RAGE and p5**3**  Supplementary Information 3
Genes (16): COX8A HSPB8 LZTR1 MLF2 NME1-NME2 OSBPL8 OTUB1 PARP12 PGRMC2 PLEKHM3 PLPBP POM121C PSMD13 RNMT SYP TERF2

Column: 41598_2023_30892_MOESM3_ESM.xlsx-GSE36980-Unnamed_154
Caption: infection (Fig. 1a and Supplementary 1). Pathway Analysis of upregulated genes showed AGE-RAGE and p5**3**  Supplementary Information 3
Genes (15): AKIRIN2 BLOC1S2 BMPR2 BTF3L4 CCT3 EEF1AKMT3 EIF4G2 H4C11 MAEA MIMS1 RALA RANBP9 SORCS3 TBC1D13 ZNF385D

Column: 41598_2023_30892_MOESM3_ESM.xlsx-GSE36980-Unnamed_155
Caption: infection (Fig. 1a and Supplementary 1). Pathway Analysis of upregulated genes showed AGE-RAGE and p5**3**  Supplementary Information 3
Genes (16): ACAD9 AKIRIN1 APOLD1 CAMTA1 CRK H4C3 NAA50 NOL9 NSA2 PEDS1-UBE2V1 PEX13 RAB2B RNF187 RNF7 SYN2 ZFP36L1

Column: 41598_2023_30892_MOESM3_ESM.xlsx-GSE36980-Unnamed_156
Caption: infection (Fig. 1a and Supplementary 1). Pathway Analysis of upregulated genes showed AGE-RAGE and p5**3**  Supplementary Information 3
Genes (16): ARHGEF11 COPS4 EI24 EXOC5 FITM2 NDFIP2 PPP2CA RAP2A RNF11 RNF2 RPS23 TMEM242 UBE2B USP5 VEGFA YTHDF3

Column: 41598_2023_30892_MOESM3_ESM.xlsx-GSE36980-Unnamed_157
Caption: infection (Fig. 1a and Supplementary 1). Pathway Analysis of upregulated genes showed AGE-RAGE and p5**3**  Supplementary Information 3
Genes (16): ARFGEF1 ARHGEF9 CAMK1D CDC123 COPS3 CRYBA4 DPP8 FKBP1A GPX4 ICMT KLHL28 NNT PURA TOM1L2 VPS4A WDR18

Column: 41598_2023_30892_MOESM3_ESM.xlsx-GSE36980-Unnamed_158
Caption: infection (Fig. 1a and Supplementary 1). Pathway Analysis of upregulated genes showed AGE-RAGE and p5**3**  Supplementary Information 3
Genes (16): ARHGEF7 ATF7IP CHRAC1 COPS5 CRIP2 EDF1 FBXL20 FKBP8 GAP43 GATC RALGPS2 RGP1 SELENOI TMEM248 UBE2S WDR26

Column: 41598_2023_30892_MOESM3_ESM.xlsx-GSE36980-Unnamed_159
Caption: infection (Fig. 1a and Supplementary 1). Pathway Analysis of upregulated genes showed AGE-RAGE and p5**3**  Supplementary Information 3
Genes (16): ANKRD6 ELP3 EMC7 EXOSC5 HECTD1 NAPA PALLD PDCL3 PHC3 PKM PMAIP1 RNMT SNRNP25 TIMM8B YWHAB ZNF777

Column: 41598_2023_30892_MOESM3_ESM.xlsx-GSE36980-Unnamed_160
Caption: infection (Fig. 1a and Supplementary 1). Pathway Analysis of upregulated genes showed AGE-RAGE and p5**3**  Supplementary Information 3
Genes (16): AASDHPPT ARFGEF2 ARL2BP COPS8 DNAJC7 ELP5 HECTD2 KLHDC10 KLHL7 NFYC NRXN3 PRMT8 RAB5B SLC43A2 UBE2Q1 YTHDF3

Column: 41598_2023_30892_MOESM3_ESM.xlsx-GSE36980-Unnamed_161
Caption: infection (Fig. 1a and Supplementary 1). Pathway Analysis of upregulated genes showed AGE-RAGE and p5**3**  Supplementary Information 3
Genes (15): FAHD1 GAD1 GBF1 NDUFAB1 NPTN PGRMC2 POLR2B PTHLH RAB5C SCAF1 SSX2IP TOLLIP TUBB WDR18 YARS1

Column: 41598_2023_30892_MOESM3_ESM.xlsx-GSE36980-Unnamed_162
Caption: infection (Fig. 1a and Supplementary 1). Pathway Analysis of upregulated genes showed AGE-RAGE and p5**3**  Supplementary Information 3
Genes (16): AIG1 ANKRD11 ANKRD13C EI24 ELOC ELP5 FARSB GAD2 GET4 HSPA4 NOB1 POLR2H REPS2 SLIRP TRIP10 ZDHHC14

Column: 41598_2023_30892_MOESM3_ESM.xlsx-GSE36980-Unnamed_163
Caption: infection (Fig. 1a and Supplementary 1). Pathway Analysis of upregulated genes showed AGE-RAGE and p5**3**  Supplementary Information 3
Genes (14): ABHD8 CCT4 FBXL14 GTF2B HSDL1 MOCS2 SCAF1 SCD5 SGSM1 SVIP TCF7L1 TOMM5 TRPV2 VPS72

Column: 41598_2023_30892_MOESM3_ESM.xlsx-GSE36980-Unnamed_164
Caption: infection (Fig. 1a and Supplementary 1). Pathway Analysis of upregulated genes showed AGE-RAGE and p5**3**  Supplementary Information 3
Genes (16): AK2 ATP6AP1 CAAP1 CADPS COA6 GSTA4 HECTD1 KLHL7 PANK2 PHF23 PRKRA SPRYD3 SYAP1 TBCC VMA21 VPS29

Column: 41598_2023_30892_MOESM3_ESM.xlsx-GSE36980-Unnamed_165
Caption: infection (Fig. 1a and Supplementary 1). Pathway Analysis of upregulated genes showed AGE-RAGE and p5**3**  Supplementary Information 3
Genes (15): BASP1 CEP41 EDF1 IPO11 KLHL8 LCLAT1 LGI2 PANK3 POLR2A RBM18 RGS9 SELENOT STIP1 TTC1 WDR44

Column: 41598_2023_30892_MOESM3_ESM.xlsx-GSE36980-Unnamed_166
Caption: infection (Fig. 1a and Supplementary 1). Pathway Analysis of upregulated genes showed AGE-RAGE and p5**3**  Supplementary Information 3
Genes (15): AP2B1 AZI2 CAD DNAJC7 EXOC8 FAM162A FHOD3 HECTD3 HS3ST2 PRKN RPS6KA4 SAE1 SH3GL1 WIPF2 ZNF333

Column: 41598_2023_30892_MOESM3_ESM.xlsx-GSE36980-Unnamed_167
Caption: infection (Fig. 1a and Supplementary 1). Pathway Analysis of upregulated genes showed AGE-RAGE and p5**3**  Supplementary Information 3
Genes (16): ARHGDIA CMSS1 COQ10B CYP46A1 DNAJB9 ETV1 GPATCH4 LANCL2 LIG4 LMO4 LSM4 NDUFC2-KCTD14 PDE10A PLPBP RPS6KA3 SLC2A3

Column: 41598_2023_30892_MOESM3_ESM.xlsx-GSE36980-Unnamed_168
Caption: infection (Fig. 1a and Supplementary 1). Pathway Analysis of upregulated genes showed AGE-RAGE and p5**3**  Supplementary Information 3
Genes (15): ACYP2 ARID5A CHD3 FANCF FBXW11 FRAT1 IPO7 KLHL7 MCM4 PHAX PNRC2 SACS SIKE1 TXNL4A UTP18

Column: 41598_2023_30892_MOESM3_ESM.xlsx-GSE36980-Unnamed_169
Caption: infection (Fig. 1a and Supplementary 1). Pathway Analysis of upregulated genes showed AGE-RAGE and p5**3**  Supplementary Information 3
Genes (15): CAMSAP2 CDK5RAP2 COPS4 DNAJA2 DNAJC8 HEATR5B LMO4 OTUD5 PDK3 PLPBP RAB2B RUNDC3A SPRED2 TBC1D24 VGF

Column: 41598_2023_30892_MOESM3_ESM.xlsx-GSE36980-Unnamed_170
Caption: infection (Fig. 1a and Supplementary 1). Pathway Analysis of upregulated genes showed AGE-RAGE and p5**3**  Supplementary Information 3
Genes (15): AP1AR COPS3 CRK DCTN5 DHDDS EDC4 H2AC12 MAP1S MAP2K1 NDRG3 PANK2 PRDM4 SPRED1 TCP1 UBB

Column: 41598_2023_30892_MOESM3_ESM.xlsx-GSE36980-Unnamed_171
Caption: infection (Fig. 1a and Supplementary 1). Pathway Analysis of upregulated genes showed AGE-RAGE and p5**3**  Supplementary Information 3
Genes (15): ATP1B1 CAAP1 CEP63 CFL1 CISD2 COQ9 DBP GALT HDAC2 NDUFB10 NF2 SCNN1G STXBP1 USP5 WDR74

Column: 41598_2023_30892_MOESM3_ESM.xlsx-GSE36980-Unnamed_172
Caption: infection (Fig. 1a and Supplementary 1). Pathway Analysis of upregulated genes showed AGE-RAGE and p5**3**  Supplementary Information 3
Genes (15): CNOT8 CYTH3 DOK5 GTPBP8 HECTD1 KIF5C KLHL15 MYCN PLEKHJ1 PPP1R7 RPL18A SELENOT STRIP2 TTC21A YWHAG

Column: 41598_2023_30892_MOESM3_ESM.xlsx-GSE36980-Unnamed_173
Caption: infection (Fig. 1a and Supplementary 1). Pathway Analysis of upregulated genes showed AGE-RAGE and p5**3**  Supplementary Information 3
Genes (15): ATF7IP BTF3L4 CHAC1 COPS8 EEF1A2 HECTD2 KHSRP KNSTRN LEMD3 MKKS PAIP2 RAB2B STXBP5 TBL1XR1 ZCCHC2

Column: 41598_2023_30892_MOESM3_ESM.xlsx-GSE36980-Unnamed_174
Caption: infection (Fig. 1a and Supplementary 1). Pathway Analysis of upregulated genes showed AGE-RAGE and p5**3**  Supplementary Information 3
Genes (15): ANKS6 ARFGEF2 ARL6IP6 ATG12 CCSER2 COPE DESI1 ELMO1 FAM174A HECTD4 HTRA2 ILF2 METTL13 PCGF6 SUPT16H

Column: 41598_2023_30892_MOESM3_ESM.xlsx-GSE36980-Unnamed_175
Caption: infection (Fig. 1a and Supplementary 1). Pathway Analysis of upregulated genes showed AGE-RAGE and p5**3**  Supplementary Information 3
Genes (14): ACSL3 ASNSD1 C2CD2L CAD DNAJB9 EEF1AKMT2 ENPP5 GRK5 HCFC1 RTN2 TIMM8A TOM1L2 USP5 WDR18

Column: 41598_2023_30892_MOESM3_ESM.xlsx-GSE36980-Unnamed_176
Caption: infection (Fig. 1a and Supplementary 1). Pathway Analysis of upregulated genes showed AGE-RAGE and p5**3**  Supplementary Information 3
Genes (14): CKAP2 DBP DNAJA1 FAHD1 MORF4L2 RGS9 RRAGD TBC1D19 THOC5 TMED2 UBE2B WDR7 WDR82 ZNF33B

Column: 41598_2023_30892_MOESM3_ESM.xlsx-GSE36980-Unnamed_177
Caption: infection (Fig. 1a and Supplementary 1). Pathway Analysis of upregulated genes showed AGE-RAGE and p5**3**  Supplementary Information 3
Genes (14): CLCN7 CSNK1G2 CYRIB DCK DNAJA2 DSTN EBNA1BP2 EVI5L SEL1L SLC30A9 SLC33A2 VDAC3 VPS28 ZYG11B

Column: 41598_2023_30892_MOESM3_ESM.xlsx-GSE36980-Unnamed_178
Caption: infection (Fig. 1a and Supplementary 1). Pathway Analysis of upregulated genes showed AGE-RAGE and p5**3**  Supplementary Information 3
Genes (15): BTF3L4 CACNA1E CEP19 CLCN6 DRG1 ETV5 HIF1AN LRPAP1 MYL12B PCID2 RAB5B RBL2 SNRNP27 TBCC ZDHHC17

Column: 41598_2023_30892_MOESM3_ESM.xlsx-GSE36980-Unnamed_179
Caption: infection (Fig. 1a and Supplementary 1). Pathway Analysis of upregulated genes showed AGE-RAGE and p5**3**  Supplementary Information 3
Genes (14): AP5M1 CREB3 IPO9 LMTK2 MCHR1 NRXN2 PRKDC RAB5C TNPO2 TOGARAM1 USB1 ZDHHC14 ZFP36L1 ZNF791

Column: 41598_2023_30892_MOESM3_ESM.xlsx-GSE36980-Unnamed_180
Caption: infection (Fig. 1a and Supplementary 1). Pathway Analysis of upregulated genes showed AGE-RAGE and p5**3**  Supplementary Information 3
Genes (15): ARFIP2 ARPP19 ATP6V1B2 CCDC25 CLCN4 KCNAB2 MPC2 MUC1 RAB5C STXBP5 TMEM242 UBB UBE2A UBE4A VAV2

Column: 41598_2023_30892_MOESM3_ESM.xlsx-GSE36980-Unnamed_181
Caption: infection (Fig. 1a and Supplementary 1). Pathway Analysis of upregulated genes showed AGE-RAGE and p5**3**  Supplementary Information 3
Genes (15): BRINP2 DNAJC7 INSIG2 MANBAL MLF2 NCKAP1 NUS1 ORC5 PDHX PLEKHJ1 PMAIP1 PRDM10 SCAMP5 SDHC TERF2IP

Column: 41598_2023_30892_MOESM3_ESM.xlsx-GSE36980-Unnamed_182
Caption: infection (Fig. 1a and Supplementary 1). Pathway Analysis of upregulated genes showed AGE-RAGE and p5**3**  Supplementary Information 3
Genes (14): BLOC1S2 BRINP1 CAPRIN1 CCDC25 COG4 NUMB RAB6A RHBDD2 RPS20 RUNDC3A STARD7 STOML1 UGDH USP5

Column: 41598_2023_30892_MOESM3_ESM.xlsx-GSE36980-Unnamed_183
Caption: infection (Fig. 1a and Supplementary 1). Pathway Analysis of upregulated genes showed AGE-RAGE and p5**3**  Supplementary Information 3
Genes (15): CBX3 DAZAP1 DNAJB11 DNTTIP2 ENO1 GTF3A LIAS NXPH1 ORC4 OSBPL8 POLR1D PURA ST3GAL3 UBE2O USP10

Column: 41598_2023_30892_MOESM3_ESM.xlsx-GSE36980-Unnamed_184
Caption: infection (Fig. 1a and Supplementary 1). Pathway Analysis of upregulated genes showed AGE-RAGE and p5**3**  Supplementary Information 3
Genes (15): AKIRIN1 CYC1 DDX20 ENO2 EPHX2 NAA50 OLA1 PLAA RPAP1 SCAMP1 SMARCD1 SUSD1 UBR7 VRK3 ZCCHC2

Column: 41598_2023_30892_MOESM3_ESM.xlsx-GSE36980-Unnamed_185
Caption: infection (Fig. 1a and Supplementary 1). Pathway Analysis of upregulated genes showed AGE-RAGE and p5**3**  Supplementary Information 3
Genes (14): AP1M1 CAPZA2 GPR176 HLX MAST3 PHC3 RAB35 SMAD6 STRIP1 SYNJ1 SYT4 TSC22D2 UBE2V1 VPS4A

Column: 41598_2023_30892_MOESM3_ESM.xlsx-GSE36980-Unnamed_186
Caption: infection (Fig. 1a and Supplementary 1). Pathway Analysis of upregulated genes showed AGE-RAGE and p5**3**  Supplementary Information 3
Genes (15): AP3M2 CAPRIN1 COPS8 CREB3L4 DROSHA EHD3 IFNAR1 KBTBD7 MTMR2 PPIA SCFD1 SYT3 TNFAIP1 TRAPPC4 UCHL5

Column: 41598_2023_30892_MOESM3_ESM.xlsx-GSE36980-Unnamed_187
Caption: infection (Fig. 1a and Supplementary 1). Pathway Analysis of upregulated genes showed AGE-RAGE and p5**3**  Supplementary Information 3
Genes (14): AP5M1 CDK20 CERT1 COPS3 DNAJB5 GRSF1 INSIG2 MAPK6 MTMR4 PPP1R9B SLC20A1 SYT1 TOLLIP VCP

Column: 41598_2023_30892_MOESM3_ESM.xlsx-GSE36980-Unnamed_188
Caption: infection (Fig. 1a and Supplementary 1). Pathway Analysis of upregulated genes showed AGE-RAGE and p5**3**  Supplementary Information 3
Genes (15): AP1G1 ATF7IP ELAVL2 INHBB MAP2K7 MTMR6 NOL9 POLR2C PPT1 SLC35E1 SPRED1 SYNJ1 TATDN2 TSG101 VPS35

Column: 41598_2023_30892_MOESM3_ESM.xlsx-GSE36980-Unnamed_189
Caption: infection (Fig. 1a and Supplementary 1). Pathway Analysis of upregulated genes showed AGE-RAGE and p5**3**  Supplementary Information 3
Genes (15): AP1M1 COPS2 DCAF11 FARSA HIRA HSPH1 IDH3B KLHL15 LMO4 PIP4K2C PUM1 SPRED1 SYT7 TAF13 UBE2Q1

Column: 41598_2023_30892_MOESM3_ESM.xlsx-GSE36980-Unnamed_190
Caption: infection (Fig. 1a and Supplementary 1). Pathway Analysis of upregulated genes showed AGE-RAGE and p5**3**  Supplementary Information 3
Genes (14): ARHGEF11 COPS8 GNAO1 H2AC12 IDH3G LRRTM3 MOCS3 RPS28 SEL1L SPRY4 TRAPPC3 UBTD2 VTI1B WASHC3

Column: 41598_2023_30892_MOESM3_ESM.xlsx-GSE36980-Unnamed_191
Caption: infection (Fig. 1a and Supplementary 1). Pathway Analysis of upregulated genes showed AGE-RAGE and p5**3**  Supplementary Information 3
Genes (14): ADRM1 AKIRIN2 EDEM3 EVI5L FGF14 H2AJ KLHL12 MKKS PHF23 PLEKHM3 RANBP2 RPS20 VPS18 WEE1

Column: 41598_2023_30892_MOESM3_ESM.xlsx-GSE36980-Unnamed_192
Caption: infection (Fig. 1a and Supplementary 1). Pathway Analysis of upregulated genes showed AGE-RAGE and p5**3**  Supplementary Information 3
Genes (15): CHM CNRIP1 EDF1 FAM220A H2AZ1 MTOR NEURL2 PDP1 PIH1D1 PXN RPS23 SNAPC3 TIMM50 TRAPPC5 WDR3

Column: 41598_2023_30892_MOESM3_ESM.xlsx-GSE36980-Unnamed_193
Caption: infection (Fig. 1a and Supplementary 1). Pathway Analysis of upregulated genes showed AGE-RAGE and p5**3**  Supplementary Information 3
Genes (13): AFF1 ASH2L CAMSAP2 CAPZA2 COPS5 H1-5 HAUS5 ODF2L PDPK1 POLR3A PRKCE RPAIN TAF6

Column: 41598_2023_30892_MOESM3_ESM.xlsx-GSE36980-Unnamed_194
Caption: infection (Fig. 1a and Supplementary 1). Pathway Analysis of upregulated genes showed AGE-RAGE and p5**3**  Supplementary Information 3
Genes (14): ANAPC13 ARF3 CALB1 CBX6 CTPS2 H1-2 LANCL2 POLR3C RNASEH1 SCRN3 SMG7 TOMM20 ZC3H8 ZCCHC17

Column: 41598_2023_30892_MOESM3_ESM.xlsx-GSE36980-Unnamed_195
Caption: infection (Fig. 1a and Supplementary 1). Pathway Analysis of upregulated genes showed AGE-RAGE and p5**3**  Supplementary Information 3
Genes (14): ARF4 BRWD1 CDH13 FAM162A IDH3B MCM4 NOB1 POLR3K PPP2R5D SEH1L SIPA1L3 TMEM248 UBE2Q1 UBL3

Column: 41598_2023_30892_MOESM3_ESM.xlsx-GSE36980-Unnamed_196
Caption: infection (Fig. 1a and Supplementary 1). Pathway Analysis of upregulated genes showed AGE-RAGE and p5**3**  Supplementary Information 3
Genes (14): ABHD16A ARF1 B4GALT6 CRK EXOC7 NPHP1 PANK2 RABEP1 SEC61G SELENOT SNRNP70 TMEM38A VPS26A WASHC3

Column: 41598_2023_30892_MOESM3_ESM.xlsx-GSE36980-Unnamed_197
Caption: infection (Fig. 1a and Supplementary 1). Pathway Analysis of upregulated genes showed AGE-RAGE and p5**3**  Supplementary Information 3
Genes (14): AZI2 CAMTA1 CEP170 COA6 ECSIT GDAP1L1 MUC1 NUTF2 PPP3R1 RAB1A RPL18A TMED2 VGF ZCCHC2

Column: 41598_2023_30892_MOESM3_ESM.xlsx-GSE36980-Unnamed_198
Caption: infection (Fig. 1a and Supplementary 1). Pathway Analysis of upregulated genes showed AGE-RAGE and p5**3**  Supplementary Information 3
Genes (14): CAMTA2 DNAJC7 EIPR1 GFOD1 LDHA LMO4 LRP11 NELFB PPP2R1A SULT4A1 TERF1 TFDP1 ZDHHC17 ZNF184

Column: 41598_2023_30892_MOESM3_ESM.xlsx-GSE36980-Unnamed_199
Caption: infection (Fig. 1a and Supplementary 1). Pathway Analysis of upregulated genes showed AGE-RAGE and p5**3**  Supplementary Information 3
Genes (14): ARG2 ARID5A CRK DNAJC5 FBXL20 GALNT9 KDM5B NAA38 NDUFV1 NIPAL3 NOP53 RREB1 SPRY4 TERF2

Column: 41598_2023_30892_MOESM3_ESM.xlsx-GSE36980-Unnamed_200
Caption: infection (Fig. 1a and Supplementary 1). Pathway Analysis of upregulated genes showed AGE-RAGE and p5**3**  Supplementary Information 3
Genes (13): CRK DYNLL1 EIPR1 GNPDA2 HAGH HMOX2 MFSD6 MLF2 PDK2 TBL1XR1 UBE2H WDR26 YWHAH

Column: 41598_2023_30892_MOESM3_ESM.xlsx-GSE36980-Unnamed_201
Caption: infection (Fig. 1a and Supplementary 1). Pathway Analysis of upregulated genes showed AGE-RAGE and p5**3**  Supplementary Information 3
Genes (14): ARHGEF11 ARL6IP6 DNAJB6 EEF1AKMT3 HDAC8 MDH1 NAA50 NEURL1 NOL9 RAB1A RALA SPRED1 UBE2B ZFP36L2

Column: 41598_2023_30892_MOESM3_ESM.xlsx-GSE36980-Unnamed_202
Caption: infection (Fig. 1a and Supplementary 1). Pathway Analysis of upregulated genes showed AGE-RAGE and p5**3**  Supplementary Information 3
Genes (14): APOLD1 DNAJB6 HDAC2 MDH2 POLR2A PPP2CA PRELID1 RABEP1 SPRY2 SUPT5H TBC1D10B TTI1 USP12 ZFP36L1

Column: 41598_2023_30892_MOESM3_ESM.xlsx-GSE36980-Unnamed_203
Caption: infection (Fig. 1a and Supplementary 1). Pathway Analysis of upregulated genes showed AGE-RAGE and p5**3**  Supplementary Information 3
Genes (12): ARRDC4 ATP6V1B2 EIPR1 KDM7A NRXN2 PHC3 PPP1R7 PURA SYT7 TMEM123 VPS53 ZNF749

Column: 41598_2023_30892_MOESM3_ESM.xlsx-GSE36980-Unnamed_204
Caption: infection (Fig. 1a and Supplementary 1). Pathway Analysis of upregulated genes showed AGE-RAGE and p5**3**  Supplementary Information 3
Genes (13): APPBP2 ATP1A1 AZIN1 CBL CHRAC1 INA LYRM2 PDHB POLR2B POLR2C RRP36 TANGO2 VMA12

Column: 41598_2023_30892_MOESM3_ESM.xlsx-GSE36980-Unnamed_205
Caption: infection (Fig. 1a and Supplementary 1). Pathway Analysis of upregulated genes showed AGE-RAGE and p5**3**  Supplementary Information 3
Genes (12): BPHL CAPRIN1 DDX20 DEDD DNAJB9 EMC4 FAM13B MAPK9 NR2C2 POLR2K PPT1 TMEM237

Column: 41598_2023_30892_MOESM3_ESM.xlsx-GSE36980-Unnamed_206
Caption: infection (Fig. 1a and Supplementary 1). Pathway Analysis of upregulated genes showed AGE-RAGE and p5**3**  Supplementary Information 3
Genes (13): ABLIM2 BRWD1 CRMP1 EMC7 IDH3G LEPROTL1 MAPK9 NLK POLR2H RAD17 UBE2D3 UBE2N YTHDF3

Column: 41598_2023_30892_MOESM3_ESM.xlsx-GSE36980-Unnamed_207
Caption: infection (Fig. 1a and Supplementary 1). Pathway Analysis of upregulated genes showed AGE-RAGE and p5**3**  Supplementary Information 3
Genes (12): CFAP20 CLTC DNAJA2 GRSF1 POLR2A POLR2K PPP2R3C PTHLH SLC25A40 STXBP5 UBE2O WDR18

Column: 41598_2023_30892_MOESM3_ESM.xlsx-GSE36980-Unnamed_208
Caption: infection (Fig. 1a and Supplementary 1). Pathway Analysis of upregulated genes showed AGE-RAGE and p5**3**  Supplementary Information 3
Genes (13): CHM DNAJB9 DNAL4 FAHD1 GNG4 HLX ISCA1 KLF10 KPNA2 MTOR NFYC PBDC1 SCAI

Column: 41598_2023_30892_MOESM3_ESM.xlsx-GSE36980-Unnamed_209
Caption: infection (Fig. 1a and Supplementary 1). Pathway Analysis of upregulated genes showed AGE-RAGE and p5**3**  Supplementary Information 3
Genes (12): CDC50A CLTA DNAJA1 GATC GSK3A KHNYN POLR2F PPP2R5B SLIT1 WEE1 ZRANB3 ZSCAN9

Column: 41598_2023_30892_MOESM3_ESM.xlsx-GSE36980-Unnamed_210
Caption: infection (Fig. 1a and Supplementary 1). Pathway Analysis of upregulated genes showed AGE-RAGE and p5**3**  Supplementary Information 3
Genes (11): ATP13A2 BNIP3 CAMK2D CLVS1 ELP5 POLR2H POLR3A RBM14-RBM4 SLC35B4 TPX2 YWHAQ

Column: 41598_2023_30892_MOESM3_ESM.xlsx-GSE36980-Unnamed_211
Caption: infection (Fig. 1a and Supplementary 1). Pathway Analysis of upregulated genes showed AGE-RAGE and p5**3**  Supplementary Information 3
Genes (13): ABHD16A ACVR2A ARHGDIA ATP2B2 KPNB1 POLDIP2 POLR2I POLR3B RETREG2 RFK RPS20 SCAF1 SLC35B1

Column: 41598_2023_30892_MOESM3_ESM.xlsx-GSE36980-Unnamed_212
Caption: infection (Fig. 1a and Supplementary 1). Pathway Analysis of upregulated genes showed AGE-RAGE and p5**3**  Supplementary Information 3
Genes (13): ANXA6 FDX2 H2AC17 MYT1L PFKFB2 PITPNB RNGTT RPUSD3 TNRC6A UQCRFS1 USP12 WEE1 ZNF281

Column: 41598_2023_30892_MOESM3_ESM.xlsx-GSE36980-Unnamed_213
Caption: infection (Fig. 1a and Supplementary 1). Pathway Analysis of upregulated genes showed AGE-RAGE and p5**3**  Supplementary Information 3
Genes (13): ACYP2 ATP1A1 CLUH INKA2 NOL6 PEF1 PITPNA POLR3B SLC35B4 SSBP2 STMN2 SULT4A1 TBPL1

Column: 41598_2023_30892_MOESM3_ESM.xlsx-GSE36980-Unnamed_214
Caption: infection (Fig. 1a and Supplementary 1). Pathway Analysis of upregulated genes showed AGE-RAGE and p5**3**  Supplementary Information 3
Genes (11): ADARB2 ANKRD13C BCL2L11 FRAT1 GBF1 NR2C2 PANK3 SLC2A13 VAPA YWHAG ZNF276

Column: 41598_2023_30892_MOESM3_ESM.xlsx-GSE36980-Unnamed_215
Caption: infection (Fig. 1a and Supplementary 1). Pathway Analysis of upregulated genes showed AGE-RAGE and p5**3**  Supplementary Information 3
Genes (11): AGAP3 ARFIP2 ATG101 COPA GBA2 GTF2B PLCE1 RAB14 RBM18 TIMM22 TOB1

Column: 41598_2023_30892_MOESM3_ESM.xlsx-GSE36980-Unnamed_216
Caption: infection (Fig. 1a and Supplementary 1). Pathway Analysis of upregulated genes showed AGE-RAGE and p5**3**  Supplementary Information 3
Genes (11): BTRC CHGB DDX52 LCLAT1 MRPL13 R3HCC1 RPL18A STK25 UGP2 VAPB ZMAT2

Column: 41598_2023_30892_MOESM3_ESM.xlsx-GSE36980-Unnamed_217
Caption: infection (Fig. 1a and Supplementary 1). Pathway Analysis of upregulated genes showed AGE-RAGE and p5**3**  Supplementary Information 3
Genes (12): ARFIP2 MAPK6 MEGF8 MIMS1 PLPBP POLR3H PRKAR2B PRKCB TBC1D10B TUBGCP4 UBB UTP18

Column: 41598_2023_30892_MOESM3_ESM.xlsx-GSE36980-Unnamed_218
Caption: infection (Fig. 1a and Supplementary 1). Pathway Analysis of upregulated genes showed AGE-RAGE and p5**3**  Supplementary Information 3
Genes (12): AP1B1 CDK5R2 CEP63 IPO9 METTL1 PITHD1 PITPNB PMAIP1 PRKAR2A PRKCE YWHAZ ZNF652

Column: 41598_2023_30892_MOESM3_ESM.xlsx-GSE36980-Unnamed_219
Caption: infection (Fig. 1a and Supplementary 1). Pathway Analysis of upregulated genes showed AGE-RAGE and p5**3**  Supplementary Information 3
Genes (11): AP1AR ARF3 CISD1 COQ9 DYNC1LI1 EPN1 MPC2 MRPL4 RNMT SSBP2 ZSCAN9

Column: 41598_2023_30892_MOESM3_ESM.xlsx-GSE36980-Unnamed_220
Caption: infection (Fig. 1a and Supplementary 1). Pathway Analysis of upregulated genes showed AGE-RAGE and p5**3**  Supplementary Information 3
Genes (10): ARF4 BRWD1 MAP1B MAP2K4 MAPK8IP3 MRPL2 PDCD2L PJA2 ROGDI TM9SF4

Column: 41598_2023_30892_MOESM3_ESM.xlsx-GSE36980-Unnamed_221
Caption: infection (Fig. 1a and Supplementary 1). Pathway Analysis of upregulated genes showed AGE-RAGE and p5**3**  Supplementary Information 3
Genes (11): ASTN1 CREB1 NSMF PPP1R13L PPP2R1A SELENOT TMEM169 TMEM38A UHMK1 UPF1 USP7

Column: 41598_2023_30892_MOESM3_ESM.xlsx-GSE36980-Unnamed_222
Caption: infection (Fig. 1a and Supplementary 1). Pathway Analysis of upregulated genes showed AGE-RAGE and p5**3**  Supplementary Information 3
Genes (11): BLZF1 BTRC ELOVL6 GET3 LIAS PDIA6 RAD23A TPH2 USP5 VGF ZCCHC2

Column: 41598_2023_30892_MOESM3_ESM.xlsx-GSE36980-Unnamed_223
Caption: infection (Fig. 1a and Supplementary 1). Pathway Analysis of upregulated genes showed AGE-RAGE and p5**3**  Supplementary Information 3
Genes (11): COPE CTBP1 DCUN1D5 KCTD9 LEMD3 NIPA2 PLEC RAD23B SC5D SCFD2 TBC1D10B

Column: 41598_2023_30892_MOESM3_ESM.xlsx-GSE36980-Unnamed_224
Caption: infection (Fig. 1a and Supplementary 1). Pathway Analysis of upregulated genes showed AGE-RAGE and p5**3**  Supplementary Information 3
Genes (11): COG6 DYNLL1 GTF2H1 ILF2 MAPKAP1 MYL12B RBM5 RPL7L1 TGFBRAP1 ZNF639 ZRANB3

Column: 41598_2023_30892_MOESM3_ESM.xlsx-GSE36980-Unnamed_225
Caption: infection (Fig. 1a and Supplementary 1). Pathway Analysis of upregulated genes showed AGE-RAGE and p5**3**  Supplementary Information 3
Genes (11): AAGAB AP5M1 ATP6V0D1 CCSAP DCTN3 ELMO2 ELP3 NEDD4L RABEP1 SLC25A11 SLC35E1

Column: 41598_2023_30892_MOESM3_ESM.xlsx-GSE36980-Unnamed_226
Caption: infection (Fig. 1a and Supplementary 1). Pathway Analysis of upregulated genes showed AGE-RAGE and p5**3**  Supplementary Information 3
Genes (11): CCDC25 COPA CSTF2T FLRT1 LRPPRC LRRC41 POFUT4 RNFT2 SLC35E1 TERF2IP TPX2

Column: 41598_2023_30892_MOESM3_ESM.xlsx-GSE36980-Unnamed_227
Caption: infection (Fig. 1a and Supplementary 1). Pathway Analysis of upregulated genes showed AGE-RAGE and p5**3**  Supplementary Information 3
Genes (11): COX7A2 FDX2 FXR2 KATNB1 PROM2 PSMA4 RNF7 RPS28 STARD7 TPX2 UBR3

Column: 41598_2023_30892_MOESM3_ESM.xlsx-GSE36980-Unnamed_228
Caption: infection (Fig. 1a and Supplementary 1). Pathway Analysis of upregulated genes showed AGE-RAGE and p5**3**  Supplementary Information 3
Genes (11): CLCN3 DLD DNAJC27 DNTTIP2 FOXK2 KRABD4 RNF145 RPS20 TECPR2 TPX2 XKR4

Column: 41598_2023_30892_MOESM3_ESM.xlsx-GSE36980-Unnamed_229
Caption: infection (Fig. 1a and Supplementary 1). Pathway Analysis of upregulated genes showed AGE-RAGE and p5**3**  Supplementary Information 3
Genes (11): CCSER2 CDC42SE2 CYTH2 MIEN1 PRKAR1B PRPF8 RAB6A STAU2 TECPR2 VMA21 ZFAND2A

Column: 41598_2023_30892_MOESM3_ESM.xlsx-GSE36980-Unnamed_230
Caption: infection (Fig. 1a and Supplementary 1). Pathway Analysis of upregulated genes showed AGE-RAGE and p5**3**  Supplementary Information 3
Genes (11): CHMP1B EFNB2 EIF2B4 GABRB3 GFM2 MRPL57 RAB40C RLIM SEC61G SLC25A32 TBPL1

Column: 41598_2023_30892_MOESM3_ESM.xlsx-GSE36980-Unnamed_231
Caption: infection (Fig. 1a and Supplementary 1). Pathway Analysis of upregulated genes showed AGE-RAGE and p5**3**  Supplementary Information 3
Genes (9): COA3 LAMTOR3 MAGEF1 NRSN1 PSD RPP14 SLC25A36 TMED2 TMEM65

Column: 41598_2023_30892_MOESM3_ESM.xlsx-GSE36980-Unnamed_232
Caption: infection (Fig. 1a and Supplementary 1). Pathway Analysis of upregulated genes showed AGE-RAGE and p5**3**  Supplementary Information 3
Genes (11): AKIRIN2 CHL1 EGF EIF4A2 GTF2B IZUMO4 LEO1 MTMR2 MYH10 SEC61G ZER1

Column: 41598_2023_30892_MOESM3_ESM.xlsx-GSE36980-Unnamed_233
Caption: infection (Fig. 1a and Supplementary 1). Pathway Analysis of upregulated genes showed AGE-RAGE and p5**3**  Supplementary Information 3
Genes (11): ATP5MK ATP6V1D CEP68 CHMP1A EIF2B3 EIF4A3 EXTL3 GOLPH3 MEAF6 RNF19B ZDHHC16

Column: 41598_2023_30892_MOESM3_ESM.xlsx-GSE36980-Unnamed_234
Caption: infection (Fig. 1a and Supplementary 1). Pathway Analysis of upregulated genes showed AGE-RAGE and p5**3**  Supplementary Information 3
Genes (10): AKIRIN1 EIF2S1 FAM131A GCC2 LSG1 OAZ1 PPP2CA TM7SF3 UBXN8 USP9X

Column: 41598_2023_30892_MOESM3_ESM.xlsx-GSE36980-Unnamed_235
Caption: infection (Fig. 1a and Supplementary 1). Pathway Analysis of upregulated genes showed AGE-RAGE and p5**3**  Supplementary Information 3
Genes (10): COPE GABPA IPO7 METTL4 PTS RGR TAF7 TMCO4 TRAPPC4 ZDHHC3

Column: 41598_2023_30892_MOESM3_ESM.xlsx-GSE36980-Unnamed_236
Caption: infection (Fig. 1a and Supplementary 1). Pathway Analysis of upregulated genes showed AGE-RAGE and p5**3**  Supplementary Information 3
Genes (10): ADCY5 CFL1 COPS4 EMC4 MACO1 PPP2CA SCYL3 TAF2 TXNDC17 ZER1

Column: 41598_2023_30892_MOESM3_ESM.xlsx-GSE36980-Unnamed_237
Caption: infection (Fig. 1a and Supplementary 1). Pathway Analysis of upregulated genes showed AGE-RAGE and p5**3**  Supplementary Information 3
Genes (10): ARF4 ATP5MK COPS3 EMC7 HDDC2 IPO11 PPP2R5E SLC17A6 SUPT16H ZDHHC4

Column: 41598_2023_30892_MOESM3_ESM.xlsx-GSE36980-Unnamed_238
Caption: infection (Fig. 1a and Supplementary 1). Pathway Analysis of upregulated genes showed AGE-RAGE and p5**3**  Supplementary Information 3
Genes (11): APBB3 ARF1 CCNL2 CLPB COPS5 JAGN1 MAP2K1 NOP53 PTGES3 SC5D UBE2D3

Column: 41598_2023_30892_MOESM3_ESM.xlsx-GSE36980-Unnamed_239
Caption: infection (Fig. 1a and Supplementary 1). Pathway Analysis of upregulated genes showed AGE-RAGE and p5**3**  Supplementary Information 3
Genes (10): AKTIP ARMCX3 CCNL1 COPS2 EPRS1 GPR158 LMLN MLF2 UBE2D1 XPO7

Column: 41598_2023_30892_MOESM3_ESM.xlsx-GSE36980-Unnamed_240
Caption: infection (Fig. 1a and Supplementary 1). Pathway Analysis of upregulated genes showed AGE-RAGE and p5**3**  Supplementary Information 3
Genes (9): CAPZA2 FH GABRA2 PEX11B PTGES3 SLC25A40 TOM1L2 TRAPPC6B ZNF777

Column: 41598_2023_30892_MOESM3_ESM.xlsx-GSE36980-Unnamed_241
Caption: infection (Fig. 1a and Supplementary 1). Pathway Analysis of upregulated genes showed AGE-RAGE and p5**3**  Supplementary Information 3
Genes (10): COPG1 GBF1 GLS GLYR1 KPNA4 MDH1 NMNAT2 PIK3R1 RAB7A TMEM9

Column: 41598_2023_30892_MOESM3_ESM.xlsx-GSE36980-Unnamed_242
Caption: infection (Fig. 1a and Supplementary 1). Pathway Analysis of upregulated genes showed AGE-RAGE and p5**3**  Supplementary Information 3
Genes (11): AIG1 BLCAP COMMD8 CUL5 HIRA KPNA3 MDH2 MEGF8 NOB1 PIP4K2B STOML2

Column: 41598_2023_30892_MOESM3_ESM.xlsx-GSE36980-Unnamed_243
Caption: infection (Fig. 1a and Supplementary 1). Pathway Analysis of upregulated genes showed AGE-RAGE and p5**3**  Supplementary Information 3
Genes (10): AP1G1 ARHGDIA CUL3 DEF6 EMC4 KBTBD6 STOML1 VPS18 ZBTB39 ZNF706

Column: 41598_2023_30892_MOESM3_ESM.xlsx-GSE36980-Unnamed_244
Caption: infection (Fig. 1a and Supplementary 1). Pathway Analysis of upregulated genes showed AGE-RAGE and p5**3**  Supplementary Information 3
Genes (11): CERT1 DNAAF2 EMC7 FIG4 IDH3B KHNYN LYRM2 N4BP1 ORC4 PDXP TMEM38A

Column: 41598_2023_30892_MOESM3_ESM.xlsx-GSE36980-Unnamed_245
Caption: infection (Fig. 1a and Supplementary 1). Pathway Analysis of upregulated genes showed AGE-RAGE and p5**3**  Supplementary Information 3
Genes (11): CCDC124 CSE1L METTL9 NACC1 NR2C2 PUS3 SLC8A3 TRAPPC13 UBALD1 WDR7 WDR74
